Paper: PMC10796008 (part 3 of 3)
Source: Rummagene, which extracts columns of genes from supplementary tables. Genes are given as human symbols even where the study used another organism, and not in the table's order.

Column: pone.0291995.s003.xlsx-common_down_genes_in_AD_v_model-M19A_apoe3_w_TBI
Genes (238): ELAVL4, SLC27A4, MPPED2, KRT222, DNM1, CBX6, ADCYAP1, DLGAP1, TAGLN3, CAMKK2, PRKACB, MARK1, CKMT1A, KCNAB2, TUBA4A, FXYD7, SCN8A, RAP1GDS1, STX1A, KCNK1, GOT2, HAGH, ACTR3B, MDH1, EPB41L3, SYT1, PLCB1, ARHGAP20, LDB2, PRKCB, PRMT8, PDPK1, EEF1A2, PNKD, PPM1H, RGS7, STXBP1, ATP2B2, FHIP1B, GNG3, REEP1, TCF25, FGF12, DHDDS, C1orf115, PCSK1, MGST3, DCLK1, SYT13, NREP, HIVEP2, BDNF, NGEF, KCNIP1, ATCAY, KCNAB1, VSNL1, NEFL, NAP1L2, SNAP25, R3HDM1, NMNAT2, UCHL5, EIF4A2, BCL11A, NLK, PDP1, DUSP6, RGS4, ADGRB2, GNB5, ADD2, MAST3, NEFM, MLIP, ELMO1, SCN2B, ATP6AP2, PRKCZ, RIMS1, AP2M1, CA10, GPR158, UNC13A, CNKSR2, RCAN2, ATP2A2, SEPTIN6, MAL2, ACO2, STXBP5L, TMEM178A, NOVA1, NRN1, ADGRL1, SCG5, OLFM3, SYP, CDK5R2, HECW2, VIP, RASGRP1, FNDC4, GDAP1, SLC25A3, ST8SIA5, EPHA4, PACSIN1, ATP1B1, TRIM37, SV2A, FAIM2, RAB6A, RUNDC3A, SPRYD3, VGF, TMEM59L, HABP4, TUBG2, HCN1, MICAL2, CX3CL1, FNDC5, HIGD1A, CRY2, ATRNL1, SLC6A17, NDUFV1, ATP5PB, PAK1, UQCRC1, LIN7B, NPTN, PITPNA, CACNB1, SERPINI1, TMEM169, TOLLIP, EPHA5, FBXW7, FAM234B, NDEL1, NECAP1, HECTD2, KCNIP3, ADAM23, TRIM9, TUBB3, DYNC1I1, ADCY1, KALRN, DNM1L, SGSM1, PCMT1, RPH3A, MLLT11, GARNL3, INPP4A, DIRAS2, NAP1L3, ATL1, SPRYD7, ATP6V1E1, SLC60A1, NAPA, MYCBP2, GABRA1, TSPAN5, NDRG4, RTN3, CCKBR, CPLX1, KCNIP4, ENO2, SERPINB8, ANK3, CADPS, LAMP5, STAT4, RASAL2, CORO2A, MAPK8IP3, PCNX2, STMN3, ST6GAL2, PFKM, MPPED1, NCALD, ANO3, MAPK9, GOT1, PHF24, MFSD6, GET1, LINGO1, KCNC2, GAD1, CD47, KCNV1, RUNDC1, NARS1, COPG1, DTD1, CACNG3, SLC8A2, CYFIP2, NRSN1, GABARAPL1, CCDC85A, RASGRF1, TSNAX, NAP1L5, MAPK8, GLRB, NRXN3, CREG2, RGS7BP, CCDC184, ATP5F1B, PPME1, LRRC8B, ATP2B1, ALDOA, ATP5MC1, VAMP2, CDH8, INA, ELAPOR1, ZNF365, P4HTM, SCRN3, BTBD10, UBE2V2, AP3M2, BMERB1, BEND5, CYRIA, GABRG2

Column: pone.0291995.s003.xlsx-common_down_genes_in_AD_v_model-m270_cstb
Genes (93): KCNQ2, RAB3A, GNAS, ACTB, DGKB, SEPTIN6, KNSTRN, AGK, TCEA2, MSH2, SCN8A, HMGCS1, PTDSS1, INPP5F, EHD3, PRKACB, RABEPK, EPB41L3, PI4KA, SURF2, PDHB, NDRG3, NELL1, TXN, ANXA6, ANO3, NFS1, RTN4IP1, RBM24, HECTD2, PID1, MDH1, FARSA, PSMG3, NMRAL1, GET1, GPATCH2, FAM162A, NRIP1, SRD5A1, ATOH7, GFRA2, CAPRIN2, MIGA1, NTNG1, RAP1GDS1, AP3M2, MYCBP2, OPCML, RNPS1, SYNJ1, KIAA0513, SNAP91, GOLT1A, ATP6V0A1, CX3CL1, SLC10A4, AZIN2, TASP1, PRKAR1B, VSNL1, PRKN, LMBR1, MYT1L, ARPC5L, RBP4, RBM3, CHCHD7, ADD2, L1CAM, FAM234B, CHRNB2, FHIP1B, NCALD, RBFOX2, SLC8A1, VLDLR, TMX4, ATP2B1, TTPAL, CNKSR2, CAMK4, DDN, ATP1B1, PTK2B, NRXN3, DNAJC5, ANK3, ABCC12, CALN1, DDHD2, MANBAL, CIRBP

Column: pone.0291995.s003.xlsx-common_down_genes_in_AD_v_model-M14A_SOD1G93A
Genes (260): HCN1, OLA1, NEFL, STXBP1, RASAL2, NARS1, BEX3, ENO2, SLC25A4, VSNL1, HTR2A, KIFAP3, ADAM23, B4GALT6, SLC10A4, CORO2A, FGF14, ATP9A, EIF4A2, NSF, DIRAS2, LNPK, AKAP11, SERPINB8, KIAA0513, RAP1GDS1, NDEL1, CLIP3, ELAPOR1, FKBP3, MLLT11, PACSIN1, STMN3, KLC1, FAIM2, MARK1, ATP6V1A, PPP3CA, MDH1, EEF1A2, PAK3, ATP5F1A, SLC25A5, KCNIP4, CREG2, STMN2, TUBB3, GOT2, ATP6AP2, COX4I1, TMEM59L, PAK1, MYL12B, SYN1, CYFIP2, SCRN3, STXBP5L, KRT222, GSTA4, ATP2A2, VDAC1, ATRNL1, NEDD8, PGM2L1, LRRC20, UQCRC2, CUL2, UBE2N, RTN3, KCNIP1, ARL6IP1, TPGS2, GLRB, YWHAB, PDPK1, UCHL5, CALM3, HPRT1, SCN8A, PTPN3, SYN2, LAMP5, TRO, SUCLA2, UCHL1, NIPSNAP1, RIMS1, ATXN10, NRG1, BNIP3, SNX10, SLC30A9, DLAT, NEFM, ACTR3B, AP3B2, APBA2, OSBPL10, ATP1B1, NPTN, GPR22, NDUFV2, KCNAB2, OXCT1, USP13, PNKD, ARHGDIG, NXPH1, RRAGB, NDUFA5, GABRG2, ATPAF1, PRMT8, SNAP25, NDUFB8, TUBB2A, SKP1, GRIA1, PLAAT1, TPI1, LRRC49, CNTNAP2, DMXL2, PPP2R2B, CADPS, TUBB4B, ASNS, COX5B, DLD, MAPK9, MGST3, PFN2, PPP3CB, BMERB1, EHD3, CYCS, COXFA4, DCLK1, OCIAD2, ATP5F1C, TOMM70, GABRB3, LMBRD2, CHGB, NME1, CKMT1A, TSPAN7, YARS1, OPA1, HSPA12A, PLEKHB2, AKAP6, MFSD6, DYNC1H1, PIN1, TIMM8B, RAB3B, COX6B1, CPLX1, ACSL6, DPP6, UQCRC1, COPS3, SYP, COPG1, GABARAPL1, AK5, SPRYD7, RNF112, PHF24, SVOP, ATP8A2, ANO3, GAPDH, PRKCZ, CHP1, FNDC5, CMAS, MAP1B, ATP5PB, NAP1L2, YWHAH, KCNAB1, PITPNA, WDR7, EPB41L3, ADD2, MAGED1, CLTC, SLIT3, GARS1, GDAP1, NDRG4, SEZ6L, MAP2, TUBB, GOT1, ATP6V1E1, PJA2, PARM1, ATP5IF1, NDUFA10, ATCAY, NMNAT2, ALDOA, RGS4, FKBP1B, NECAP1, PAFAH1B1, FH, DYNC1I1, SLC4A1AP, PPFIA2, REEP1, FBXW7, TRIM37, TRAPPC6B, NDUFB5, DPP10, FNDC4, GRIA3, PDHB, FSD1, SERPINI1, COX7B, DNM1, RAB2A, OLFM3, TBC1D9, ACOT7, RPH3A, ATP6V1B2, SYNJ1, YWHAG, FGF12, NDUFA9, RGS7BP, P4HTM, DNM3, PDP1, RAB6A, RTN1, DCTN3, SV2B, DYNC1LI1, ATP6V1D, ATP2B2, ATL1, HIGD1A, TLN2, HAPLN1, ATP5F1B, FXYD7, NAP1L3, HABP4, PCMT1, SLC27A4, CD99L2, HRAS, TUBA4A

Column: pone.0291995.s003.xlsx-common_down_genes_in_AD_v_model-M65A_CK-p25_model
Genes (266): GET1, BCL11A, EEF1A2, TRIM9, RASGRF1, GALNT17, RTN3, AK5, AP3B2, RPH3A, ATP2B2, ADD2, MAGED1, PCNX2, SPRN, RASGRP1, SYN1, FRMPD4, HSPA12A, PHF24, SGSM1, HOMER1, KCNQ3, GPR158, NDRG4, CHRM1, NSF, PTPN3, ANO3, PRMT8, MAPK8IP3, GDAP1, NSG2, STMN2, TUSC3, MYCBP2, STXBP5L, FAIM2, SCN2A, KCNAB1, TRO, DCLK1, PTPRN, OLFM1, DLG3, TOMM20, KIFC2, CYRIA, ACTR3B, NEUROD6, AGAP2, YWHAZ, EHD3, AKAP11, ROBO2, ADCY1, TAFA1, YWHAH, PRKAR1A, MYT1L, TUBB2A, OGFOD1, EID1, NEFM, RIMBP2, SLC8A1, CAMK4, GDI1, GRIN2A, MICAL2, ATRNL1, KCNV1, CBX6, UCHL1, GRIA1, EPHA4, SLC30A3, VSNL1, SORCS3, DYNC1H1, CELF5, FHIP1B, SLIT3, C2CD2L, HIVEP2, CELF4, DGKI, SCN3B, MAL2, SYNJ1, NPTN, KALRN, RUNDC3A, FGF13, SLC8A2, BEX2, NAPA, SLC6A17, PLK2, GABARAPL1, ATCAY, RTN1, GABRG2, AP3M2, RGS7, SMARCA2, CACNB1, OPA1, RGS7BP, NEFL, PCLO, CNKSR2, TUBA4A, CELF2, DYNC1I1, PAK3, AKAP6, STXBP1, ATL1, RBFOX2, ALDOA, PCDH8, CADPS, SLC39A10, FBXW7, SV2B, LINGO1, ENC1, CYFIP2, SLC17A7, STX1A, PPP3CB, WDR7, ATP9A, PPP3CA, ATP6V1B2, OCIAD2, OLA1, SYT5, NOL4, SNAP25, LRRC7, CAMKK2, GPM6A, DNM1L, ADGRB2, SYP, SHANK2, CACNA1C, PDPK1, DIRAS2, DMXL2, KIFAP3, RASL10A, SYT1, ARHGEF9, GABBR2, PLD3, ARHGAP20, PRKCZ, HOOK1, PJA2, PPP2R1A, CDH8, COPG1, YWHAG, MANEAL, LARGE1, RIMS1, PACSIN1, CHRNB2, NRN1, CKMT1A, ATP6V1G2, MPPED1, ST6GALNAC5, ENO2, NEGR1, ANK3, KCNAB2, NRXN3, DLGAP1, RNF112, RBFOX1, PLCB1, ADAM11, TSPYL1, WASF1, GAP43, NECAP1, PFN2, PAFAH1B1, ARPP21, DPP6, GPRASP1, NMNAT2, SERPINB8, SUB1, DNM1, APBA2, ATP2A2, ST8SIA5, BRSK2, NUP93, SYN2, MAST3, PTK2B, OPCML, GABRB3, EPM2AIP1, EIF4A2, PPFIA2, MAP1B, C14orf132, CA10, NCALD, GOT1, ANKS1B, BRINP2, MAP2, TMEM121B, ATP6V0E2, ARF3, SLC25A22, PRKCB, MEF2D, GPI, B4GALT6, CALY, ADGRL1, SCN8A, CREG2, NPTX1, SCN2B, SNCA, GPR22, TCEAL5, FAM131A, PDE2A, PPP2R2C, GAS7, PGM2L1, ATP2B3, TOMM70, ATP2B1, CX3CL1, LRRTM1, CALM3, UNC13A, SEZ6L, SYT13, DCTN1, GRIA2, CSMD1, ASTN1, GRIA3, HPCA, GNB5, USP11, CNRIP1, CHGB, SVOP, CRYM, CRMP1, ZNF365, ATP6V1A

Column: pone.0291995.s003.xlsx-common_down_genes_in_AD_v_model-M24A_TDP-43_antisense
Genes (195): NRXN1, ADAM11, ATRNL1, DNM3, PFKM, MIGA1, VGF, CCDC184, NT5C3B, UNC13A, PDPK1, RGS7, GPHN, LAMP5, HECW2, PNKD, RUNDC3A, CAMKK2, SERPINB8, PITPNA, CRMP1, PCLO, PTK2B, GABRB3, ACSL6, CALM3, PDP1, MAPK9, TASP1, SUCLA2, EIPR1, CHML, RNFT2, JAZF1, ATP2B3, PLCB1, ZNF365, CBX6, ADGRL1, FEZ1, CDH8, DNM1, AGAP2, KCNIP1, CNTNAP2, TMEM14A, GPR158, GABBR2, ATCAY, ELMO1, MYCBP2, PIN1, FRMPD4, DLGAP1, ARF3, MAPK8IP3, OCIAD1, TRIM37, MARK1, ATP2A2, NEGR1, HIVEP2, CDH13, HSPA12A, SAMM50, BRSK2, CACNA1C, ARHGAP20, PPP2R2C, PTPRN2, GOT1, SLC8A2, NPTN, TUSC3, BMERB1, TTC19, ADCY1, FXYD7, CSMD1, DCTN1, NAPA, GLRB, TSPYL5, ROBO2, ARHGEF9, SCG5, DLG3, SORCS3, NAV3, PPME1, GRIK2, AKAP6, SLIT3, BTBD10, KCNAB1, NAP1L2, CKMT1A, EMC4, CNKSR2, KCNB2, SCRN3, EEF1A2, PJA2, CYFIP2, ATP8A2, DUSP6, KCNAB2, KCNQ3, CD99L2, RGS4, REEP1, SPRY4, WDR7, DPP10, SYT1, PPP3CB, RIMS1, SLC39A3, MAST3, TLN2, STXBP5L, OPCML, FAM234B, LARGE1, GABARAPL1, ACTR3B, ME3, MYT1L, KALRN, PCMT1, CCDC85A, MDH1, SHANK2, KLC1, TMEM121B, PCNX2, CDK5R2, LRRC7, DPP6, ASTN1, CACNB1, GRIA3, CRY2, FAM131A, INPP4A, FGF12, RNF112, MAGED1, RNF187, PLD3, SCN8A, RASGRF1, DYNC1I1, PHF24, ATP6V1H, NUP93, ICA1, PACSIN1, NEFL, TUBA4A, GRIA1, CADPS, ATP2B2, DIRAS2, SLC10A4, NRXN3, LMBRD2, FGF14, RCAN2, GSKIP, ADGRB2, SEZ6L2, NDRG4, PFN2, SLC4A1AP, TRIM9, COPG1, RUNDC1, ELAPOR1, CELF5, ENSA, OPA1, SCN2B, QTMAN, ATP9A, AP3M2, ADD2, LRRC49, KIFAP3, TCF25, NOL4, VKORC1L1, SNAP25, KCNIP4, TUBB3

Column: pone.0291995.s003.xlsx-common_down_genes_in_AD_v_model-M243A_MAPT_mutation
Genes (186): ATP1B1, ST6GAL2, MARK1, CCKBR, OXR1, ATRN, NCALD, WBP11, CDH8, ITFG1, CD47, RGS7BP, DMXL2, COG1, C2CD2L, CELF2, PTPRN2, RGS4, BCL11A, SLC39A10, FHIP1B, SLC25A22, PTK2B, SLC8A2, FGF13, FGF14, ELAPOR1, CYRIA, NOL4, PHF24, KCNB2, LAMP5, NGEF, GAS7, ELMO1, EPHA4, RASL10A, RASGRP1, GPR158, PACSIN1, PPP1R7, PJA2, HCN1, GPR22, GABRB3, CAMK4, SYT1, SCRN3, SCN2A, TTPAL, OPCML, NEFL, KCNV1, B4GALT6, PGM2L1, PAK3, LRRC8B, CHP1, PLAAT1, DIRAS2, NRN1, C5orf22, GLRB, AP3M2, SCN3B, HSPA12A, TMEM121B, RIMBP2, TAFA1, MAST3, PCDH8, PPFIA2, NECAP1, LRTM2, ADD2, KCNAB1, GRM3, CHRM1, SLC39A3, HPCA, GALNT17, ENTPD6, PARM1, DPP10, KALRN, SERPINB8, GARNL3, TOMM20, ROBO2, LZTS1, ACTN2, ZNF184, ARHGEF9, GPM6A, DLGAP1, AKAP11, GRIA3, INPP4A, CA10, TSPYL5, SPRN, SGIP1, FAM131A, IDS, ARF3, FBXW7, CYFIP2, NAV3, ENC1, PPP2R2C, NRXN3, GRIA2, GNB5, NRSN1, GABRG2, PLK2, SYNJ1, TTC19, ARHGAP20, ATP6V1A, MPPED1, NOVA1, NETO2, PAFAH1B1, GABBR2, YWHAZ, NPTX1, PRKACB, KCNF1, FAXC, SORCS3, BRINP2, WDR7, HTR2A, B3GALT2, TOX, CCDC85A, MAPK9, ZNF365, TUSC3, OLFM1, ARPP21, EIF4E, TRIM37, CDH13, ST6GALNAC5, SEZ6, REEP1, GRIK2, TOMM70, SSTR1, ATL1, OPA1, MINDY3, ATP2A2, SV2B, SLC17A7, MAPK8, ASTN1, PPP3CA, TRO, MYT1L, GRIA1, KIFC2, DCLK1, ANKS1B, RPH3A, PPP1R2, KCTD13, EXOC6, WASF1, MAP2, RTN4, ATP2B1, CX3CL1, HOOK1, PDPK1, CACNG3, FHL2, LINGO1, ANO3, CLTC, LDB2, SLIT3, NEGR1, TCERG1L

Column: pone.0291995.s003.xlsx-common_down_genes_in_AD_v_model-m353_5XFAD
Genes (219): FKBP1B, UBQLN2, CHRNB2, XKR4, LARGE1, CNKSR2, SCG2, CADPS, DCLK1, BCL11A, HTR2A, VSNL1, GRIA2, TUSC3, MYT1L, CYFIP2, OPA1, LMBR1, EIF4E, NAP1L2, GET1, PNKD, HIVEP2, NSG2, CDK7, DLGAP1, USP11, BRSK2, LCLAT1, KCNQ3, CRY2, DNM1, NRXN3, TCF25, NECAP1, DDX25, HSPA12A, SLC9A6, NDRG4, SV2B, VGF, SYNJ1, FHIP1B, ATP2B1, SLIT3, ATP2B2, HCN1, RAB6A, RRAGB, SEZ6L, UBE2N, CYCS, ATP2A2, DPP6, DUSP4, PGM2L1, TTC19, GABBR2, B3GALT2, CACNB1, ST6GALNAC5, CCDC184, DNM1L, PACSIN1, MAL2, PPP2CA, SNAP25, SCN2B, MDH1, PRKAR1A, SLC4A8, NPTN, TSPYL1, ADGRL1, PRKCZ, PJA2, RGS7BP, GPHN, ATRNL1, PARM1, SEZ6, SLC6A1, DLD, PCNX2, PTPN3, PCMT1, SCN3B, CX3CL1, GAS7, RASGRF1, SYT1, PLK2, KALRN, PRKCB, CYRIA, ATRN, RAP1GDS1, GPRASP1, BTBD10, TRO, GPR22, SLC4A1AP, PPP1R2, B4GALT6, MAPK9, PITPNA, ARHGEF9, HPRT1, CKMT1A, PLCB1, EPHA4, TTPAL, BZW2, PCSK1, FAM131A, ACTR3B, FRMPD4, ATP5PB, ATCAY, MFSD6, SYP, ENTPD6, NSF, SLC6A17, MICAL2, WASF1, CRYM, DZIP3, LGALSL, SLC60A1, WDR7, AKAP11, CNTNAP2, SCN2A, NAP1L3, UQCRC2, MANEAL, ZNF365, LRRC7, PPP3CB, ITFG1, RTN1, CREG2, SERPINI1, SUB1, SGIP1, RNMT, TMEM121B, MAPK8, PLPPR5, PFN2, NEGR1, GNB5, DHX36, ADGRB2, SCN8A, KCNAB1, GRIA3, PAK3, DLAT, LANCL2, RBFOX2, LDB2, RASGRP1, GPR158, CDH8, MPPED1, CAMK4, ANKS1B, ATP1B1, GPM6A, FAR2, STXBP5L, RUNDC3B, KRT222, ADD2, DMXL2, ACTR10, TERF2IP, PDPK1, COPG1, KCNC2, OGFOD1, KCNF1, TRIM9, NOL4, PPFIA2, FAM234B, GAD1, ARMCX4, SUCLA2, NDEL1, TOMM70, SORCS3, ISCA1, PTPRR, CHRM1, ATL1, PTPRN2, KCNV1, RTF1, KCNIP4, GRIA1, GLRB, GDAP1, DLG3, APBA2, CCNH, MYCBP2, DIRAS2, KCNB2, SERPINB8, OCIAD1, GABRG2, HOMER1, TOMM20, GRIN2A, OPCML, SST

Column: pone.0291995.s003.xlsx-common_down_genes_in_AD_v_model-m334_gnas_cond_KO
Genes (190): PJA2, FGF14, SV2B, AIG1, SEZ6L2, CYFIP2, GALNT17, CAMK4, NEGR1, CBX6, ATP2B2, SLC6A17, PFKM, FRMPD4, ATP6V1G2, SYT1, PPP3CA, RGS7, RASGRP1, TBC1D9, SPRN, CAMKK2, MTX2, NPTN, GOT1, SGSM1, PAK1, SCN2A, CX3CL1, KCNAB1, KCNAB2, FNDC5, LRRC49, RRAGB, SORCS3, RGS7BP, PCSK1, ATP2A2, DNM3, HCN1, ANKS1B, ADAM11, CKMT1A, TUBA4A, PGM2L1, STXBP1, SEZ6L, GRIA3, GRM3, ATP9A, PITPNA, SYNJ1, CHCHD7, BMERB1, CPLX1, OLFM3, DPP10, MDH1, PTPRR, PRKCZ, SERPINB8, GABRA1, PNKD, KIFC2, ATP2B3, KIFAP3, GPR22, SHANK2, PARM1, CA10, SLC9A6, SLC8A1, SYN2, KIAA0513, INPP4A, RAP1GDS1, ATP1B1, CADPS, CHGB, DLGAP1, CLIP3, PCLO, HOPX, TRIM9, MICAL2, SERPINI1, TMEM141, GNAS, TCEAL5, EEF1A2, LARGE1, ATP6AP1, B4GALT6, ADAM23, SLC41A3, ANO3, NSF, GRIA1, CNTNAP2, TPI1, ATP8A2, KCNIP1, PTPRN2, OGFOD1, NDRG4, DYNC1I1, RPH3A, HIVEP2, VAMP2, PCNX2, NPTX1, NRXN3, NAP1L2, GLRB, RAB3C, CYP26B1, GABBR2, OPCML, NDN, HAGH, SV2A, APLP1, FBXW7, EPB41L3, RIMS1, ZNF365, GABRA2, YWHAH, NMNAT2, PLEKHB2, SYN1, DPP6, MGST3, GNAO1, OXR1, SVOP, HOOK1, KCNIP4, SYP, FGF12, ATP6V1B2, PRNP, HABP4, SLC25A22, TMEM59L, DNM1, SPRYD3, SCG3, BDNF, MAPK9, EPHA4, HSPA12A, SNAP25, APLP2, SLC60A1, BNIP3, CCDC85A, ACSL6, ALDOA, ARF3, RBFOX1, STXBP5L, WDR7, CD47, TSPAN7, TLN2, PACSIN1, PHF24, NPTXR, SMARCA2, CNKSR2, EXOC6, GPR158, ACTR3B, ATCAY, GARNL3, CHRNB2, ARHGEF9, ATP6V1A, GAS7, ADCY1, SYNGR3, GABRG2, KALRN, STMN3, SLC8A2, FAM131A, NRIP3, LRTM2, OLFM1

Column: pone.0291995.s003.xlsx-common_down_genes_in_AD_v_model-M199A_infection_with_sporadic_Creutzfeldt-Jakob
Genes (92): CA10, PHF24, DLX1, REEP1, FBXL2, KALRN, CAMK4, TSPAN7, RPH3A, PCLO, SLC39A10, SCN8A, TRIM37, CAMKK2, RBFOX1, UNC13A, MARCHF4, NETO2, ADAM23, PLAAT1, TMEM121B, R3HDM1, KCNV1, ZNF365, SEZ6, MLF2, NRSN1, SCN2B, GLRB, NLK, ELAPOR1, RGS4, SERPINB8, HOMER1, GET1, PPP3CA, CCKBR, HECW2, MPPED2, TRUB2, RIMS1, NREP, LRTM2, LNPK, PNKD, CORO2A, PDE2A, ENO2, C1orf115, ATCAY, SLC25A14, ANO3, GARNL3, SYNGR3, ADGRL1, TM7SF2, NGEF, HTR2A, FAIM2, PRKCZ, DIRAS2, STX1A, TMEM14A, PCMT1, ARPP21, MARK1, PNMA1, ANK3, ATP2B2, TUBB3, GNB5, GRM3, MAST3, OPN3, LAMP5, HRAS, FBLN7, CX3CL1, VSNL1, SMIM29, CARTPT, TSPYL5, TLN2, AP3M2, GOLT1A, VEZT, STYK1, ST6GAL2, CACNG3, PPME1, TUBA4A, INPP4A

Column: pone.0291995.s003.xlsx-common_down_genes_in_AD_v_model-Gene_symbol
Genes (833): WIF1, RNF187, SERINC3, NXPH1, LRRTM1, ACSL6, APLP1, TMX4, KCNQ3, SMYD2, RAB6A, MRPL15, KCNQ2, SKP1, ROGDI, NAP1L3, RBFOX2, RUNDC1, GRIK1, MRPL37, EIF4E, UCHL1, RBFOX1, NXPH3, PRKN, CHMP2A, PRKACB, NPTXR, GALNT11, GPR22, ATP5F1B, SURF2, PPME1, B4GALT6, RGS7, RAB3A, CCNH, ATXN10, NAV3, ATL1, UQCRC1, KLHL35, TTC19, NRXN1, PEX19, GRM3, DCTN1, PPP3CA, MACROD2, MDH1, EEF1A2, KIAA0513, SLIT3, TSPYL5, GNAO1, SCN2A, ATP6V1B2, LMBR1, CD200, ATP2B3, CKMT1A, TIMM17A, ATP5F1C, NEFM, ENSA, HCCS, GABBR2, GDAP1, LARGE1, CDK7, RIMS1, FRMPD4, SYT5, ST6GALNAC5, CA4, VEZT, NDUFV1, CX3CL1, NRSN1, CITED1, RPH3A, PPP1R7, DYNC1H1, DUSP28, KALRN, ACO2, GARNL3, ABCC12, NFS1, PPP2R1A, NECAP1, C2orf80, SLC39A3, HOMER1, UBE2N, INPP5F, EPHA4, MORN4, GABRB3, STMN2, FBXW7, LRRC20, MYO5B, UBE2T, FGF14, PJA2, UTP14A, ATP5PB, SVOP, ATPAF1, COPS3, RASL10A, SLC9A6, LMBRD2, DMXL2, OLA1, HECW2, PPFIA2, DNM3, DDHD2, GSTA4, TAFA1, CLTC, MAP2K1, TMSB10, TMEM121, ACTR10, NGEF, NDRG4, CIRBP, UBAP2L, PAFAH1B1, OLFM1, HSPA12A, OSBPL10, RBM24, SYT11, RASAL2, INA, RASGRP1, CBX6, BMERB1, GSKIP, PPP2R2C, MRPS21, UBE2W, TUBG2, SLC6A1, DOP1A, DCLK1, C12orf43, ACTN2, CISD1, PPP1R2, CHML, LRRC8B, EMC1, GAS7, UNC13A, NUP93, RAB2A, PTPRN2, CHRM1, RAB40C, PAK1, RABEPK, COX5B, B3GALT2, TMEM178A, SYNCRIP, EPHA5, SCN8A, C1orf115, OXCT1, MAL2, GABRA1, CARTPT, TPGS2, GFRA2, NDUFV2, SLC25A3, TOR1A, DLAT, OXR1, NAPA, ACOT7, SLC8A2, NEGR1, GPHN, USP11, CALY, HAPLN1, MED31, GABRA2, APLP2, RTF1, DUSP6, GABARAPL1, EHD3, FBXL2, HCN1, EMC9, NOVA1, GOLT1A, COG1, SNCA, ARHGEF9, LHX6, ROBO2, RUNDC3A, BEX2, CUL2, TMEM14A, OPA1, ARF3, TOLLIP, TUBB, PPP3CB, TSPAN7, ZNF365, IDS, GPATCH2, FXYD7, TAF9B, MPP1, SNAP25, KCNK1, FAXC, DZIP3, CACNB1, GAP43, SYN2, TRIM37, OPN3, DYNC1I1, CDH8, ITFG1, FHIP1B, NPDC1, PRMT8, CHCHD7, MSH2, NRG1, ARHGAP20, ENTPD6, EIPR1, GPM6A, SCG3, HAGH, CLTB, PRKAR1A, TPI1, MAST3, STXBP1, CYFIP2, YPEL1, ICA1, ISCA1, SCG5, COX4I1, EID1, RUNDC3B, TUBB3, LRRC7, STMN1, SPRYD7, ATG7, CBLN4, LYNX1, COG8, TRUB2, ATP5IF1, MANBAL, CRY2, DLX1, PSMD7, ME3, AKAP11, NETO2, DHRS11, MINDY3, THOC7, WDR7, KCNC2, AK5, NKIRAS1, RAB3B, ATP6V1G2, LCLAT1, NRSN2, C1QTNF4, PGK1, SLC30A3, MAPK8, DHDDS, DGKI, MAPK9, FAM234B, ADGRL1, ATCAY, CALB1, SYN1, L1CAM, NCALD, NSG2, CHMP4B, CELF5, PLK2, WASF1, EPM2AIP1, YWHAH, BCL11A, GRIPAP1, FH, TRIM9, ATRNL1, CFAP263, OGFOD1, GNG3, AP3M2, MEF2D, C5orf22, ARL8B, ELOC, ATP5MC1, APOO, SLC39A10, HGSNAT, PLAAT1, KCNIP4, SMIM29, MAGED1, ARMCX5, MTX2, ATRN, TMEM59L, DAB1, RTN1, PGM2L1, GNAS, FKBP1B, ADCY1, YWHAG, SLC17A7, PCSK1, GPI, GAD2, DDT, UCHL5, ZNF184, TCEAL5, PI4KA, ACTR3B, BZW2, SLC60A1, CNKSR2, GAPDH, APBA2, DENR, DLG3, ABCE1, MAD2L1BP, RIMBP2, TMEM141, DHX36, TLN2, PLD3, CCDC85A, LDB2, HABP4, ST6GAL2, PDE2A, SERPINB8, TUSC3, NPTN, ADCYAP1, ARPC5L, DCTN3, LRTM2, CPLX2, MAPK8IP2, SCG2, PCNX2, YWHAB, SSTR1, PPP2R2B, LZTS1, CDH13, ATP8A2, AP3B2, ATP1B1, CHGB, STXBP5L, TUBB4B, BEX3, ERICH3, CDK5, MAP1B, NRXN3, SCN3B, SCRN3, RNF112, SLC8A1, SNAP91, CCKBR, ATP6AP2, TOX, HOPX, FHL2, PACSIN1, PLBD2, KCTD13, STAT4, RAP1GDS1, CACNA1C, MRPL1, POLR3C, CHCHD6, VGF, MPPED2, FGF12, SYP, PSMG3, PTK2B, CDK16, RNPS1, FAIM2, MAPK8IP3, TAGLN3, MIGA1, GRIA2, ZFAND2A, PCLO, NMRAL1, ENC1, NDUFA5, FNDC4, LRRC49, LGALSL, ATP5F1A, SERPINI1, CALN1, R3HDM1, SLC27A4, DIRAS2, MCAT, TUBB2A, CAMK4, FSD1, POLDIP2, TMEM35A, PTPN3, PID1, BRINP2, UBLCP1, CELF2, TRAPPC2L, HSPB3, TCERG1L, QPCT, ARHGDIG, SORCS3, MARCHF4, BASP1, VIPAS39, GRIK2, MLLT11, NME1, GOT1, FKBP3, PPP2CA, RIPOR1, TMEM121B, NEUROD6, BNIP3, OCIAD1, FGF13, MYT1L, BTBD10, DTD1, XKR4, DDX10, ATP6V0A1, GOT2, SEZ6L2, TUBB2B, NIPSNAP1, PPP1R14C, BDNF, UBQLN2, HMGCS1, GALNT17, EIF4H, INPP4A, EMC4, JPT1, NT5C3B, TBC1D9, ALKBH6, PRDM2, ANO3, CSMD1, CRYM, HPCA, QTMAN, SLC25A4, REEP1, GRIA1, PCMT1, ATOH7, TTPAL, NDUFA10, COPG1, KCNAB2, SNX10, AP2M1, RAB15, TOMM20, PRNP, GPRASP1, GRIN2A, ADAM11, NAP1L5, P4HTM, ACP1, HPRT1, KCNV1, KCNB2, ATP1A3, STMN3, SEZ6L, CAMK1G, ATP6V1E1, DNAJC5, ATP2A2, NRIP3, MAP2, GLRB, SLC4A1AP, WDR54, ELAVL4, ADD2, CREG2, PDPK1, KCNF1, TCERG1, ATP6V0D1, CYP26B1, SAMM50, RITA1, ANKS1B, ELMO1, SPRN, PTPRN, CAPRIN2, PFN2, PRKCZ, C14orf132, HECTD2, STK32C, RGS4, NTNG1, TRMT10C, HTR2A, SST, TXN, RAB3C, TUBA4A, CA10, CHP1, TMEM70, MYCBP2, ATP6V1A, RHBDD2, IMMT, NDUFB5, PTPRR, STYK1, STX1A, SHANK2, HOOK1, GPR158, SLC16A7, PRKCB, AIG1, PREPL, FAM162A, DUSP4, EIF4A2, PPCS, NREP, SYT1, SV2B, UQCRC2, ADGRB2, DDN, VKORC1L1, NSF, VDAC1, MCTS1, SEH1L, TSPYL1, PAK3, EPB41L3, KCNC1, FABP3, COX7B, NRGN, HIGD1A, FEZ1, NDUFB8, SYT13, SCN2B, CACNG3, LRRC73, CAMKK2, PRKAR1B, ATP2B2, PARM1, SLC6A17, CRMP1, NEDD8, PAIP1, CFL1, SH3BP5, MYL12B, HIVEP2, PLEKHB2, PDP1, PNMA1, WBP11, MED27, MGST3, SPRY4, ARPP21, GAD1, FBXO9, FAR2, CD47, RASGRF1, SYNJ1, ZCCHC12, TUBA1A, LGALS8, SUB1, RBM3, ARL6IP1, SLC25A14, MICAL2, NMNAT2, ALDOA, TBC1D7, OLFM3, KIFAP3, HRAS, SPRYD3, NDN, SLC41A3, CHAF1B, NLK, KCNIP1, LNPK, GABRG2, PPP1R11, KRT222, MPPED1, PITPNA, SYNGR3, PHF24, SRD5A1, ATP6V1H, TCF25, DPP6, OPCML, MFSD6, DLD, ATP6AP1, VAMP2, SLC30A9, DDX25, NDRG3, RFK, KCNIP3, SLC25A44, DNM1, APEX1, NDUFA9, KCNJ3, ACTB, PCDH8, RTN4IP1, TRAPPC6B, YARS1, ARMCX4, FAM131A, AGK, CNTNAP2, GET1, ASTN1, TM7SF2, C2CD2L, TSNAX, ATP2B1, TCEA2, KCNAB1, RNMT, RRAGB, NEFL, PFKM, RALYL, PNKD, DPP10, UBE2V2, TASP1, KLC1, TMEM163, SNCB, CYCS, VSNL1, RBP4, COX7A2, EXOC6, DNAJC18, AZIN2, ST8SIA5, MARK1, AKAP6, LIN7B, SMARCA2, NDEL1, NOL4, CACNG1, TSPAN5, CLSTN3, PPM1H, LANCL1, ANXA6, NPTX2, NRN1, CLIP3, PTDSS1, RTN3, BRSK2, NARS1, RNFT2, SGSM1, PLCB1, NELL1, NPTX1, CHRNB2, CORO2B, SLC25A27, YWHAZ, PDHB, GARS1, CDK5R2, SGIP1, DYNC1LI1, GRIA3, FARSA, LAMP5, NRIP1, VIP, FBLN7, CADPS, PIN1, ATP9A, SV2A, MANEAL, SEPTIN6, DNM1L, VAMP1, SUCLA2, CELF4, PLPPR5, LINGO1, ZMAT2, BDH1, ATP6V1D, SLC25A22, CORO2A, MOAP1, PEX16, ELAPOR1, TMEM169, TRO, AGAP2, MLF2, VLDLR, RGS7BP, DGKB, GRB14, GALNT9, ANK3, SLC10A4, RTN4, KNSTRN, NAP1L2, USP13, RCAN2, RIIAD1, UBE2V1, TERF2IP, KIFC2, CD99L2, SLC4A8, CNRIP1, MLIP, LANCL2, CYRIA, FNDC5, COXFA4, CPLX1, OCIAD2, COX6B1, JAZF1, SEZ6, GNB5, ADAM23, ATP6V0E2, PSMB7, TIMM8B, ENO2, PJA1, GDI1, CALM3, BEND5, SLC25A5, CMAS, DLGAP1, CCDC184, TOMM70, ASNS
